Paper: PMC12363384 (part 22 of 22)
Gene lists read by software from the paper's tables and supplementary files (Rummagene). Names were converted to human gene symbols, whatever the organism studied; row order is not kept.

Column: FSB2-39-e70951-s004.xlsx-DS6_2-Unnamed_1
Genes (429): ABHD10, ACAA1, ACAA2, ACADVL, ACO2, ACOX1, ACSS1, ACSS3, ADAMTS7, ADSS2, AFAP1L2, AFG3L2, AGA, AIFM1, AK2, ALB, ALDH18A1, ALDH2, AMDHD2, AMIGO2, ANXA1, AP1S1, APOC2, ARHGEF18, ARHGEF5, ARK2N, ARL2, ARMC10, ASL, ASS1, ATF1, ATP5F1C, ATP5F1E, ATP5PB, AZU1, BAG5, BCCIP, BCORL1, BOLA3, BPHL, BSG, C1QBP, CA13, CACHD1, CALCOCO1, CAMK2D, CAMKK1, CAPRIN1, CARMIL1, CCDC186, CCS, CD2BP2, CD8A, CDC5L, CEBPB, CHCHD3, CHCHD4, CHD4, CHMP1B, CHMP6, CLN5, CLYBL, CMPK2, CNOT1, CNOT9, CNPY4, CNST, COA6, COL5A1, COMMD7, COPG1, COPS7B, COX6B1, COX7B, CPOX, CPT1A, CPT2, CRIP2, CS, CSE1L, CSF1, CSN1S1, CSNK1A1, CSNK1G1, CTTN, CXADR, CYB5R4, CYCS, DCTPP1, DECR1, DES, DHFR, DHRS4, DHX36, DHX9, DIP2B, DLC1, DLD, DLGAP4, DLST, DNAJB11, DNAJB6, DOCK9, DPCD, DPP4, DPP7, DRC11, DSG1, DYNLRB1, ECI2, ECM1, EIF4E, ELP1, ENOSF1, ETFA, ETHE1, EXOC3L1, EXOC4, EXOC6, EXOSC7, FABP1, FADS2, FAM120A, FAM3D, FBLN2, FCHSD1, FKBP15, FKBP5, FLNA, FN1, FOSL2, FUCA2, FXYD4, GAB2, GALK1, GHITM, GLA, GLI4, GLUD1, GNAO1, GNG5, GNPDA2, GOLGA3, GOLM2, GOLPH3, GOT2, GPD2, GSTA2, GSTM3, GUK1, GUSB, H1-0, H2AC20, H2AZ2, HADH, HBE1, HCFC1, HCLS1, HDAC8, HDDC2, HDGFL2, HDHD3, HEBP2, HERC6, HIBADH, HMGA1, HMGB2, HMGCL, HSD17B10, HSD17B4, HSPA9, HSPD1, HSPE1, HTATSF1, IARS2, IFIT5, IGSF5, IL10RB, IMPA2, IRF3, ISCA2, ISG15, IVD, KGD4, KIF1A, KIF5C, KREMEN1, KRT31, KRT9, LAMA1, LAMC2, LAMP1, LARS1, LASP1, LCN2, LGALS8, LMAN2L, LMNA, LONP1, LUC7L, LUM, LYPD3, MACROH2A1, MAGED2, MAL2, MANSC4, MAP2K3, MAPK14, MARCHF3, MATR3, MBL2, MBTPS1, MCCC1, MCCC2, MCEE, MCM10, MCM6, MDH2, ME2, MERTK, MGAT1, MINPP1, MISP, MIX23, MMUT, MPO, MSRB1, MTMR2, MUC16, MYBBP1A, MYD88, MYDGF, MYH9, MYL6, NAA35, NAGLU, NDUFB3, NDUFC2, NDUFS1, NDUFS7, NEXN, NHLRC3, NIBAN3, NID2, NIPAL1, NIPSNAP2, NKTR, NMRAL1, NOP58, NOSTRIN, NPEPL1, NQO2, NUCB1, NUDT14, NUMA1, NUP43, NUP54, OAT, OGDH, OGT, OLFML2A, OXCT1, PACSIN3, PADI4, PAGE4, PALLD, PANK1, PARD6B, PARP4, PCCA, PCCB, PCK2, PCYOX1L, PCYT2, PDCD4, PDCD5, PDIA5, PDLIM1, PFKFB2, PGLYRP1, PHB1, PHLPP2, PHYHD1, PINLYP, PIP4K2A, PKDCC, PKM, PLA2G15, PLEKHA4, PLIN3, PLXNB2, PML, PMPCB, PODXL, POLR2C, POLR2H, PON1, PPIF, PPIL1, PPP1R11, PRDX3, PRKCD, PRXL2B, PSAP, PSMF1, PTPN1, PTPN11, PXDN, RAB1B, RAB3IP, RACGAP1, RANBP1, RBKS, RBM8A, RENBP, RHOD, RHOG, RHOT2, RPA2, RPS15, RPS21, RPS6KA1, RRAGD, RRAS, S100A14, S100A16, S100A9, SAP18, SASS6, SCIN, SCO1, SCP2, SDE2, SDHA, SDHB, SEC61B, SEC62, SELENBP1, SEPTIN6, SERPINB7, SERPINF1, SERPING1, SETX, SF3B4, SLC12A3, SLC25A24, SLC25A3, SLC25A6, SLC2A3, SLC7A4, SLTM, SMIM5, SNX18, SORBS2, SPCS3, SPRR3, SRA1, SRP72, SRRM2, SSBP1, SSH3, ST8SIA5, STAM, STAMBP, STAP2, STARD10, STAT3, STK26, STOML2, STRBP, SUMO1, SUPT16H, SYNCRIP, SYNGR1, TAP1, TBC1D4, TBL2, TFAM, TGM1, TGM2, TIMCC, TIMM10, TIMM44, TIMM8A, TIMM9, TJP2, TJP3, TM9SF3, TMEM97, TMX1, TNFAIP8, TNFRSF21, TNFRSF6B, TNFSF9, TPPP, TPRG1L, TRAP1, TRAPPC11, TREX1, TRMT112, TSHZ2, TST, TUBA8, TUBB4B, TUBB6, TUFM, TXLNA, TXNRD1, TXNRD2, UBA2, UBE2G1, UBN2, UCHL1, UFD1, UQCRFS1, USP8, VDAC3, VSIG10L, WASHC1, WDR19, WDR88, XIAP, XYLT2, YTHDF2, ZC3H13, ZC3H15, ZFYVE9, ZNF445, ZNRF2

Column: FSB2-39-e70951-s004.xlsx-DS6_3-Unnamed_1
Genes (421): ABHD10, ACAA1, ACAA2, ACADVL, ACO2, ACOX1, ACSL6, ACSS1, ACSS3, ADAMTS7, ADSS2, AFAP1L2, AFG3L2, AGA, AIFM1, AK2, AKAP12, ALB, ALDH18A1, ALDH2, AMDHD2, AMIGO2, ANXA1, AP1S1, APOC2, ARHGEF40, ARL2, ARMC10, ASL, ASS1, ATF1, ATP5F1C, ATP5F1E, ATP5PB, BAG5, BCORL1, BOLA3, BPHL, BSG, C1QBP, CA13, CACHD1, CAMK2D, CAMKK1, CAPRIN1, CARMIL1, CCDC186, CCS, CD2BP2, CD320, CD8A, CDC5L, CDC73, CEBPB, CHCHD3, CHCHD4, CHD4, CHMP1B, CHMP6, CLN5, CLYBL, CMPK2, CNOT1, CNOT9, CNPY4, CNST, COA6, COG5, COL5A1, COLGALT1, COMMD2, COMMD7, COPG1, COPS7B, COX6B1, COX7B, CPOX, CPT1A, CPT1B, CPT2, CRIP2, CS, CSE1L, CSF1, CSN1S1, CSNK1A1, CSNK1G1, CSNK2A2, CTTN, CXADR, CYB5R4, CYCS, DBR1, DECR1, DES, DHFR, DHRS4, DHX36, DHX9, DIP2B, DLC1, DLD, DLGAP4, DLST, DNAJB11, DNAJB6, DOCK9, DPCD, DPP4, DPP7, DRC11, DSG1, DYNLRB1, ECI2, ECM1, ECPAS, EFNB2, EIF4E, ELP1, ENOSF1, ETFA, ETHE1, EXOC3L1, EXOC4, EXOC6, EXOSC7, FABP1, FAM120A, FAM3D, FBLN2, FCHSD1, FKBP15, FKBP5, FLNA, FN1, FOSL2, FUCA2, FXYD4, GAB2, GALK1, GALNT10, GFER, GHITM, GLA, GLUD1, GNAO1, GNG5, GNPDA2, GOLGA3, GOLM2, GOLPH3, GOT2, GRN, GSTM3, GUK1, GUSB, H1-0, H2AC20, H2AZ2, HADH, HBE1, HCFC1, HDAC8, HDDC2, HDGFL2, HDHD3, HEBP2, HERC6, HIBADH, HJURP, HMGA1, HMGB2, HMGCL, HSD17B10, HSD17B4, HSPA9, HSPD1, HSPE1, HTATSF1, IARS2, IGSF5, IL10RB, ILK, IMPA2, IRF3, ISCA2, ISG15, IVD, KGD4, KIF1A, KIF5C, KIFBP, KLK1, KREMEN1, KRT31, KRT9, LAMA1, LAMC2, LAMP1, LASP1, LCN2, LGALS8, LMNA, LONP1, LUC7L, LUM, LYPD3, MACROH2A1, MAGED2, MARCHF3, MATR3, MCCC1, MCCC2, MCEE, MCM6, MDH2, ME2, MERTK, MGAT1, MINPP1, MISP, MIX23, MMUT, MUC16, MYBBP1A, MYD88, MYDGF, MYH9, MYL6, MYOC, NAA35, NAGLU, NCK2, NDUFC2, NDUFS1, NDUFS7, NEXN, NHLRC3, NIBAN3, NID2, NIPAL1, NIPSNAP2, NKTR, NMRAL1, NOP58, NOSTRIN, NPEPL1, NQO2, NUBP1, NUCB1, NUDT14, NUMA1, NUP43, NUP54, OAT, OGDH, OGFOD2, OGT, OLFML2A, OXCT1, PADI4, PALLD, PARP4, PCCA, PCCB, PCYOX1L, PCYT2, PDCD4, PDCD5, PDIA5, PDLIM1, PFKFB2, PHB1, PHLPP2, PINLYP, PIP4K2A, PKDCC, PKM, PLA2G15, PLEKHA4, PLIN3, PLXNB2, PML, PMPCB, POLR2C, PON1, PPIF, PPIL1, PPP1R11, PRDX3, PRKCD, PRXL2B, PSAP, PSMF1, PTPN1, PTPN11, PXDN, QSOX2, RAB1B, RAB3IP, RACGAP1, RANBP1, RBKS, RBM8A, RHOD, RHOG, RHOT2, RIPK2, RMC1, RPA2, RPS15, RPS21, RPS6KA1, RRAS, RUFY1, S100A14, S100A16, SAP18, SASS6, SCIN, SCO1, SCP2, SDE2, SDHA, SDHB, SEC61B, SEC62, SELENBP1, SEPTIN6, SERPINF1, SERPING1, SERPINI1, SESTD1, SETX, SF3B4, SLC12A3, SLC25A24, SLC25A3, SLC25A6, SLC7A4, SLTM, SMIM5, SNX18, SORBS2, SPCS3, SPRR3, SRA1, SRP72, SRRM2, SRSF4, SSBP1, ST8SIA5, STAM, STAMBP, STARD10, STAT3, STK26, STRBP, SUMO1, SUPT16H, SYNCRIP, SYNGR1, TAP1, TBC1D4, TBL2, TEX264, TFAM, TGM1, TGM2, TIMCC, TIMM10, TIMM44, TIMM8A, TIMM9, TJP2, TJP3, TM9SF3, TMEM97, TNFAIP8, TNFRSF21, TNFRSF6B, TNFSF9, TNPO3, TPPP, TPRG1L, TRAP1, TRAPPC11, TREX1, TRMT112, TSHZ2, TST, TTC39A, TUBA8, TUBB4B, TUBB6, TUFM, TXLNA, TXNDC11, TXNRD1, TXNRD2, UBA2, UBE2G1, UBN2, UCHL1, UFD1, UNC93A, UQCRQ, USP8, VSIG10L, WASHC1, WASHC4, WDR19, WDR88, XIAP, XYLT2, YTHDF2, ZC3H13, ZC3H15, ZFYVE9, ZNF445, ZNRF2

Column: FSB2-39-e70951-s004.xlsx-DS6_4-Unnamed_1
Genes (68): ABR, ACP1, AKAP13, APAF1, ARIH1, ASPH, ATP6AP1, CDC50A, CEACAM1, CLDN4, CSN2, DCAF7, DNAJC28, DOCK5, DUSP28, EIF4EBP1, ERGIC3, ESYT2, FCGRT, FERMT1, FOCAD, GAMT, GOPC, GUCY1A1, ICOSLG, IKBKG, ILKAP, LAGE3, LGALSL, MAP3K20, MAPRE3, MATK, MICAL1, MMP9, MPPED2, MRRF, MSH2, MSI2, MUC16, NBAS, NUDCD2, NUP50, NUP62, OVCA2, PCDH1, PCP4, PCP4L1, PGR, PHAX, PPL, PPP4R3A, PTBP3, RAB11FIP1, RAD50, RALBP1, RPL29, SCRIB, SEPTIN10, SPARCL1, STXBP3, SYAP1, TBCE, TCOF1, TNPO2, TPK1, TRMT6, TSR2, UBE4A

Column: FSB2-39-e70951-s004.xlsx-DS6_4-Unnamed_4
Genes (31): ARHGEF5, ARK2N, AZU1, BCCIP, CALCOCO1, DCTPP1, GSTA2, IFIT5, LARS1, MAL2, MANSC4, MAP2K3, MAPK14, MBL2, MBTPS1, MCM10, MPO, MSRB1, MTMR2, PACSIN3, PANK1, PARD6B, PGLYRP1, PHYHD1, PODXL, POLR2H, RENBP, SLC2A3, SSH3, STAP2, TMX1

Column: FSB2-39-e70951-s004.xlsx-DS6_4-Unnamed_7
Genes (15): ARHGEF18, FADS2, GLI4, GPD2, HCLS1, LMAN2L, NDUFB3, PAGE4, PCK2, RRAGD, S100A9, SERPINB7, STOML2, UQCRFS1, VDAC3

Column: FSB2-39-e70951-s004.xlsx-DS6_4-Unnamed_10
Genes (17): AKAP12, COG5, COLGALT1, COMMD2, DBR1, ECPAS, HJURP, KIFBP, KLK1, MYOC, NUBP1, QSOX2, RMC1, RUFY1, SESTD1, TNPO3, TTC39A

Column: FSB2-39-e70951-s004.xlsx-DS6_4-Unnamed_13
Genes (246): ACAA1, ACAA2, ACADVL, ACO2, ACOX1, ACSS1, ACSS3, ADSS2, AFAP1L2, AGA, AIFM1, AK2, ALB, ALDH18A1, ALDH2, AMDHD2, ANXA1, ARL2, ARMC10, ASL, ASS1, ATP5F1C, ATP5PB, BAG5, BPHL, CACHD1, CAMK2D, CAPRIN1, CARMIL1, CCDC186, CD2BP2, CEBPB, CHCHD3, CHMP1B, CLN5, CNOT1, CNOT9, CNPY4, COL5A1, COMMD7, COPG1, COPS7B, COX6B1, COX7B, CPT1A, CPT2, CRIP2, CS, CSE1L, CTTN, CXADR, CYCS, DECR1, DES, DHFR, DHRS4, DHX9, DIP2B, DLC1, DLD, DLGAP4, DLST, DNAJB11, DNAJB6, DOCK9, DPCD, DPP4, DPP7, DRC11, DSG1, DYNLRB1, ECI2, ECM1, EIF4E, ELP1, ENOSF1, ETFA, EXOC4, FAM120A, FBLN2, FKBP15, FKBP5, FLNA, FN1, FUCA2, GALK1, GLA, GLUD1, GNG5, GNPDA2, GOLGA3, GOLM2, GOT2, GSTM3, GUK1, GUSB, H1-0, H2AC20, HADH, HBE1, HCFC1, HDAC8, HDGFL2, HDHD3, HEBP2, HERC6, HIBADH, HMGB2, HSD17B10, HSD17B4, HSPA9, HSPD1, HSPE1, HTATSF1, IARS2, IMPA2, IRF3, ISG15, IVD, KIF1A, KREMEN1, KRT31, KRT9, LAMP1, LASP1, LCN2, LMNA, LUC7L, LUM, LYPD3, MACROH2A1, MAGED2, MATR3, MCCC2, MDH2, MGAT1, MINPP1, MUC16, MYD88, MYDGF, MYH9, MYL6, NAGLU, NHLRC3, NIBAN3, NID2, NIPSNAP2, NMRAL1, NPEPL1, NQO2, NUCB1, NUDT14, NUMA1, OAT, OGDH, OGT, OLFML2A, OXCT1, PADI4, PALLD, PCCA, PCCB, PCYOX1L, PCYT2, PDCD4, PDCD5, PDIA5, PDLIM1, PFKFB2, PHB1, PIP4K2A, PKDCC, PKM, PLIN3, PLXNB2, POLR2C, PON1, PPIL1, PRDX3, PRKCD, PRXL2B, PSMF1, PTPN1, PTPN11, PXDN, RAB1B, RAB3IP, RANBP1, RBKS, RBM8A, RHOD, RHOG, RHOT2, RPA2, RPS15, RPS21, RPS6KA1, RRAS, SCIN, SCP2, SDHA, SDHB, SEC61B, SEC62, SELENBP1, SEPTIN6, SERPINF1, SERPING1, SLC25A24, SLC25A3, SLC25A6, SNX18, SORBS2, SPRR3, SRA1, SRP72, STAM, STAMBP, STARD10, STAT3, STK26, SUMO1, SUPT16H, SYNCRIP, TAP1, TBC1D4, TGM2, TJP2, TNFAIP8, TRAP1, TRMT112, TST, TUBA8, TUBB4B, TUBB6, TUFM, TXNRD1, UBA2, UCHL1, UFD1, USP8, VSIG10L, WASHC1, WDR88, ZC3H15, ZNF445

Column: FSB2-39-e70951-s004.xlsx-DS6_4-Unnamed_16
Genes (137): ABHD10, ADAMTS7, AFG3L2, AMIGO2, AP1S1, APOC2, ATF1, ATP5F1E, BCORL1, BOLA3, BSG, C1QBP, CA13, CAMKK1, CCS, CD8A, CDC5L, CHCHD4, CHD4, CHMP6, CLYBL, CMPK2, CNST, COA6, CPOX, CSF1, CSN1S1, CSNK1A1, CSNK1G1, CYB5R4, DHX36, ETHE1, EXOC3L1, EXOC6, EXOSC7, FABP1, FAM3D, FCHSD1, FOSL2, FXYD4, GAB2, GHITM, GNAO1, GOLPH3, H2AZ2, HDDC2, HMGA1, HMGCL, IGSF5, IL10RB, ISCA2, KGD4, KIF5C, LAMA1, LAMC2, LGALS8, LONP1, MARCHF3, MCCC1, MCEE, MCM6, ME2, MERTK, MISP, MIX23, MMUT, MYBBP1A, NAA35, NDUFC2, NDUFS1, NDUFS7, NEXN, NIPAL1, NKTR, NOP58, NOSTRIN, NUP43, NUP54, PARP4, PHLPP2, PINLYP, PLA2G15, PLEKHA4, PML, PMPCB, PPIF, PPP1R11, PSAP, RACGAP1, S100A14, S100A16, SAP18, SASS6, SCO1, SDE2, SETX, SF3B4, SLC12A3, SLC7A4, SLTM, SMIM5, SPCS3, SRRM2, SSBP1, ST8SIA5, STRBP, SYNGR1, TBL2, TFAM, TGM1, TIMCC, TIMM10, TIMM44, TIMM8A, TIMM9, TJP3, TM9SF3, TMEM97, TNFRSF21, TNFRSF6B, TNFSF9, TPPP, TPRG1L, TRAPPC11, TREX1, TSHZ2, TXLNA, TXNRD2, UBE2G1, UBN2, WDR19, XIAP, XYLT2, YTHDF2, ZC3H13, ZFYVE9, ZNRF2

Column: FSB2-39-e70951-s004.xlsx-DS6_4-Unnamed_19
Genes (21): ACSL6, ARHGEF40, CD320, CDC73, CPT1B, CSNK2A2, EFNB2, GALNT10, GFER, GRN, ILK, NCK2, OGFOD2, RIPK2, SERPINI1, SRSF4, TEX264, TXNDC11, UNC93A, UQCRQ, WASHC4

Column: FSB2-39-e70951-s004.xlsx-DS6_5-Unnamed_1
Genes (422): ABHD10, ABR, ACAA1, ACAA2, ACADVL, ACO2, ACOX1, ACP1, ACSL6, ACSS1, ACSS3, ADAMTS7, ADSS2, AFG3L2, AGA, AK2, AKAP12, AKAP13, ALDH18A1, ALDH2, AMDHD2, ANXA1, APAF1, APOC2, ARHGEF18, ARHGEF5, ARIH1, ARK2N, ARL2, ARMC10, ASPH, ASS1, ATF1, ATP5F1C, ATP5F1E, ATP5PB, AZU1, BAG5, BCORL1, BOLA3, BPHL, C1QBP, CA13, CACHD1, CALCOCO1, CAMK2D, CAMKK1, CAPRIN1, CARMIL1, CCDC186, CCS, CD2BP2, CD320, CD8A, CDC50A, CDC5L, CDC73, CEBPB, CHCHD3, CHCHD4, CHD4, CHMP1B, CHMP6, CLDN4, CLN5, CLYBL, CMPK2, CNOT1, CNOT9, CNST, COA6, COLGALT1, COMMD2, COPG1, COPS7B, COX6B1, COX7B, CPOX, CPT1A, CPT1B, CS, CSF1, CSNK1A1, CSNK1G1, CTTN, CXADR, CYB5R4, CYCS, DBR1, DCAF7, DCTPP1, DECR1, DES, DHRS4, DHX36, DHX9, DIP2B, DLC1, DLD, DLGAP4, DLST, DNAJB11, DNAJB6, DOCK5, DOCK9, DPCD, DPP4, DPP7, DSG1, DUSP28, DYNLRB1, ECI2, ECM1, ECPAS, EIF4E, EIF4EBP1, ELP1, ENOSF1, ERGIC3, ESYT2, ETFA, ETHE1, EXOC3L1, EXOC4, EXOSC7, FABP1, FADS2, FAM120A, FAM3D, FBLN2, FCHSD1, FERMT1, FKBP15, FKBP5, FLNA, FN1, FOCAD, FUCA2, GAB2, GALK1, GALNT10, GAMT, GHITM, GLI4, GLUD1, GNAO1, GNG5, GNPDA2, GOLGA3, GOLM2, GOLPH3, GOPC, GOT2, GPD2, GRN, GSTA2, GSTM3, GUCY1A1, GUK1, GUSB, H1-0, H2AC20, H2AZ2, HADH, HCFC1, HCLS1, HDAC8, HDDC2, HDGFL2, HDHD3, HEBP2, HJURP, HMGA1, HMGB2, HMGCL, HSD17B10, HTATSF1, IARS2, ICOSLG, IFIT5, IGSF5, IKBKG, IL10RB, ILKAP, IMPA2, IRF3, ISCA2, ISG15, IVD, KIF5C, KREMEN1, KRT31, KRT9, LAGE3, LAMA1, LARS1, LASP1, LCN2, LGALS8, LGALSL, LMAN2L, LMNA, LONP1, LUM, LYPD3, MACROH2A1, MAL2, MANSC4, MAP3K20, MAPK14, MAPRE3, MARCHF3, MATK, MBL2, MBTPS1, MCCC2, MCEE, MCM10, ME2, MERTK, MICAL1, MISP, MIX23, MMUT, MPO, MPPED2, MRRF, MSH2, MSI2, MSRB1, MTMR2, MUC16, MYBBP1A, MYD88, MYDGF, MYH9, MYL6, NAA35, NAGLU, NDUFB3, NDUFC2, NDUFS1, NEXN, NIBAN3, NID2, NIPAL1, NIPSNAP2, NMRAL1, NOP58, NOSTRIN, NPEPL1, NQO2, NUBP1, NUCB1, NUDT14, NUMA1, NUP43, NUP50, NUP54, NUP62, OAT, OGT, OLFML2A, OVCA2, OXCT1, PACSIN3, PADI4, PALLD, PANK1, PARD6B, PCCA, PCDH1, PCK2, PCP4, PCP4L1, PCYT2, PDCD4, PDCD5, PDIA5, PFKFB2, PGLYRP1, PGR, PHAX, PHB1, PHLPP2, PIP4K2A, PKDCC, PKM, PLIN3, PLXNB2, PMPCB, PODXL, POLR2C, PON1, PPIF, PPIL1, PPL, PPP1R11, PPP4R3A, PRDX3, PRXL2B, PSAP, PSMF1, PTPN1, PXDN, RAB11FIP1, RAB1B, RAB3IP, RACGAP1, RAD50, RALBP1, RANBP1, RBM8A, RHOG, RHOT2, RIPK2, RPA2, RPL29, RPS15, RPS21, RPS6KA1, RRAS, RUFY1, S100A14, S100A16, S100A9, SAP18, SASS6, SCIN, SCO1, SCP2, SCRIB, SDE2, SDHA, SDHB, SEC61B, SEC62, SELENBP1, SEPTIN10, SEPTIN6, SERPINB7, SERPINF1, SERPING1, SERPINI1, SESTD1, SETX, SLC12A3, SLC25A3, SLC25A6, SLC7A4, SLTM, SMIM5, SNX18, SPRR3, SRP72, SSBP1, SSH3, ST8SIA5, STAM, STAMBP, STAP2, STARD10, STAT3, STK26, STOML2, STRBP, STXBP3, SUMO1, SUPT16H, SYAP1, SYNCRIP, TAP1, TBC1D4, TBCE, TBL2, TCOF1, TFAM, TGM1, TGM2, TIMCC, TIMM8A, TJP3, TM9SF3, TMEM97, TNFRSF21, TNFRSF6B, TNPO2, TNPO3, TPPP, TRAP1, TRAPPC11, TREX1, TRMT112, TSHZ2, TSR2, TST, TTC39A, TUBA8, TUBB4B, TUBB6, TUFM, TXLNA, TXNDC11, TXNRD1, TXNRD2, UCHL1, UFD1, UNC93A, UQCRFS1, UQCRQ, USP8, VSIG10L, WASHC1, WASHC4, WDR19, WDR88, XIAP, XYLT2, YTHDF2, ZC3H15, ZFYVE9, ZNRF2

Column: FSB2-39-e70951-s004.xlsx-DS6_6-Unnamed_1
Genes (480): ABHD10, ABR, ACAA1, ACAA2, ACADVL, ACO2, ACOX1, ACP1, ACSL6, ACSS1, ACSS3, ADAMTS7, ADSS2, AFAP1L2, AIFM1, AK2, AKAP13, ALB, ALDH18A1, ALDH2, AMIGO2, ANXA1, AP1S1, APAF1, APOC2, ARHGEF40, ARHGEF5, ARIH1, ARK2N, ARL2, ARMC10, ASL, ASPH, ASS1, ATF1, ATP5F1C, ATP5F1E, AZU1, BAG5, BCCIP, BCORL1, BOLA3, BPHL, BSG, C1QBP, CA13, CACHD1, CALCOCO1, CAMK2D, CAMKK1, CAPRIN1, CARMIL1, CCDC186, CCS, CD2BP2, CD320, CD8A, CDC50A, CDC5L, CDC73, CEACAM1, CEBPB, CHCHD3, CHCHD4, CHD4, CHMP1B, CHMP6, CLDN4, CLYBL, CMPK2, CNOT1, CNOT9, CNPY4, CNST, COA6, COL5A1, COLGALT1, COMMD7, COPG1, COPS7B, COX6B1, COX7B, CPOX, CPT1A, CPT1B, CPT2, CRIP2, CS, CSE1L, CSF1, CSN1S1, CSN2, CSNK1A1, CSNK1G1, CSNK2A2, CTTN, CXADR, CYB5R4, CYCS, DCAF7, DCTPP1, DECR1, DES, DHFR, DHRS4, DHX36, DHX9, DIP2B, DLC1, DLD, DLGAP4, DLST, DNAJB11, DNAJB6, DNAJC28, DOCK5, DOCK9, DPCD, DPP4, DPP7, DRC11, DUSP28, DYNLRB1, ECI2, ECM1, EFNB2, EIF4E, EIF4EBP1, ELP1, ERGIC3, ESYT2, ETFA, ETHE1, EXOC3L1, EXOC6, EXOSC7, FABP1, FAM3D, FBLN2, FCGRT, FCHSD1, FERMT1, FKBP15, FKBP5, FLNA, FN1, FOCAD, FOSL2, FUCA2, FXYD4, GAB2, GALK1, GALNT10, GAMT, GFER, GHITM, GLA, GLUD1, GNAO1, GNG5, GNPDA2, GOLGA3, GOLPH3, GOPC, GOT2, GRN, GSTA2, GSTM3, GUCY1A1, GUK1, GUSB, H1-0, H2AC20, H2AZ2, HADH, HCFC1, HDAC8, HDDC2, HDGFL2, HDHD3, HEBP2, HERC6, HIBADH, HMGA1, HMGB2, HMGCL, HSD17B10, HSD17B4, HSPA9, HSPD1, HSPE1, HTATSF1, IARS2, ICOSLG, IFIT5, IGSF5, IKBKG, IL10RB, ILK, ILKAP, IMPA2, IRF3, ISCA2, ISG15, IVD, KGD4, KIF1A, KIF5C, KRT31, KRT9, LAGE3, LAMA1, LAMP1, LARS1, LASP1, LCN2, LGALS8, LGALSL, LMNA, LONP1, LUC7L, LUM, LYPD3, MACROH2A1, MAGED2, MAL2, MANSC4, MAP2K3, MAP3K20, MAPK14, MAPRE3, MARCHF3, MATK, MATR3, MBL2, MCCC1, MCCC2, MCEE, MCM10, MCM6, MDH2, ME2, MERTK, MGAT1, MICAL1, MINPP1, MISP, MIX23, MMP9, MMUT, MPO, MPPED2, MRRF, MSH2, MSI2, MSRB1, MTMR2, MUC16, MYBBP1A, MYD88, MYDGF, MYH9, MYL6, MYOC, NAA35, NAGLU, NBAS, NCK2, NDUFC2, NDUFS1, NDUFS7, NEXN, NHLRC3, NIBAN3, NID2, NIPAL1, NIPSNAP2, NKTR, NMRAL1, NOP58, NOSTRIN, NPEPL1, NQO2, NUCB1, NUDCD2, NUDT14, NUMA1, NUP43, NUP50, NUP54, NUP62, OAT, OGFOD2, OGT, OLFML2A, OVCA2, OXCT1, PACSIN3, PADI4, PAGE4, PALLD, PANK1, PARD6B, PARP4, PCCA, PCCB, PCDH1, PCP4, PCP4L1, PCYOX1L, PCYT2, PDCD4, PDCD5, PDIA5, PDLIM1, PFKFB2, PGLYRP1, PGR, PHAX, PHLPP2, PHYHD1, PINLYP, PIP4K2A, PKDCC, PKM, PLA2G15, PLEKHA4, PLIN3, PLXNB2, PML, PMPCB, PODXL, POLR2C, POLR2H, PPIF, PPIL1, PPL, PPP1R11, PPP4R3A, PRDX3, PRKCD, PRXL2B, PSAP, PSMF1, PTBP3, PTPN1, PTPN11, PXDN, RAB11FIP1, RAB1B, RAB3IP, RACGAP1, RAD50, RALBP1, RANBP1, RBM8A, RENBP, RHOD, RHOG, RHOT2, RPA2, RPL29, RPS15, RPS21, RPS6KA1, RRAS, S100A14, S100A16, SAP18, SASS6, SCIN, SCO1, SCP2, SCRIB, SDE2, SDHA, SDHB, SEC62, SELENBP1, SEPTIN10, SEPTIN6, SERPINF1, SERPING1, SERPINI1, SETX, SF3B4, SLC12A3, SLC25A24, SLC25A3, SLC2A3, SLC7A4, SLTM, SMIM5, SNX18, SPARCL1, SPCS3, SPRR3, SRA1, SRP72, SRRM2, SRSF4, SSBP1, SSH3, ST8SIA5, STAM, STAMBP, STAP2, STARD10, STAT3, STK26, STRBP, STXBP3, SUMO1, SUPT16H, SYAP1, SYNCRIP, SYNGR1, TAP1, TBC1D4, TBCE, TBL2, TCOF1, TEX264, TFAM, TGM1, TGM2, TIMCC, TIMM10, TIMM44, TIMM8A, TIMM9, TJP2, TJP3, TM9SF3, TMEM97, TMX1, TNFAIP8, TNFRSF21, TNFRSF6B, TNFSF9, TNPO2, TPK1, TPPP, TPRG1L, TRAP1, TRAPPC11, TREX1, TRMT112, TRMT6, TSHZ2, TSR2, TST, TUBA8, TUBB4B, TUBB6, TXLNA, TXNDC11, TXNRD1, TXNRD2, UBA2, UBE2G1, UBE4A, UBN2, UCHL1, UFD1, UQCRQ, USP8, VSIG10L, WASHC1, WASHC4, WDR19, WDR88, XIAP, XYLT2, YTHDF2, ZC3H13, ZC3H15, ZFYVE9, ZNF445, ZNRF2

Column: FSB2-39-e70951-s004.xlsx-DS6_7-Unnamed_1
Genes (100): ACSS3, ARHGEF40, ARMC10, ATP6AP1, BAG5, CACHD1, CAPRIN1, CD8A, CEACAM1, CHCHD3, CHCHD4, CHMP1B, CLYBL, CNPY4, COMMD2, COMMD7, CPT1A, CSN1S1, CSNK1A1, CSNK2A2, CYB5R4, DCTPP1, DHRS4, DLST, ECPAS, EIF4E, ERGIC3, FABP1, FKBP15, FN1, GAB2, GALK1, GALNT10, GHITM, GLA, GOLGA3, GOLPH3, GUCY1A1, HJURP, HMGCL, HSD17B10, HSPD1, IARS2, ICOSLG, ISG15, KIF1A, KIF5C, LUM, LYPD3, MACROH2A1, MARCHF3, MERTK, MGAT1, MICAL1, MINPP1, MSH2, MSRB1, MTMR2, MUC16, MYBBP1A, NDUFS1, NDUFS7, NID2, OGDH, OGFOD2, OXCT1, PCYT2, PHB1, PKDCC, PLIN3, PODXL, PPIF, PTPN1, RBM8A, RHOD, RPS15, RPS6KA1, SCP2, SDE2, SEPTIN6, SERPINI1, SF3B4, SLC12A3, SLC25A24, SLTM, SPARCL1, SPCS3, STAMBP, STK26, TBC1D4, TEX264, TIMM9, TNPO3, TST, TTC39A, TUBB6, TXNRD1, VDAC3, ZC3H15, ZFYVE9

Column: FSB2-39-e70951-s002.docx-0-Gene
Genes (14): CD80, CXCR4, IL18, IL1B, IL6, ISG15, LGALS9, MX1, OAS1, RNF11, SLC1A4, SLC39A9, SLC6A9, YWHAZ

Column: FSB2-39-e70951-s003.docx-0-Gene
Genes (12): CD80, CXCR4, IL18, IL1B, IL6, ISG15, LGALS9, MX1, OAS1, SLC1A4, SLC39A9, SLC6A9
